Gene lists read by software from the paper's tables and supplementary files (Rummagene). Names were converted to human gene symbols, whatever the organism studied; row order is not kept.

Genes (14): EGLN3 G6PD HIF1AN HK1 HK2 LDHA PDK1 PDK2 PFKFB4 PKM SLC2A1 SLC2A12 SLC2A3 TKT
Column: ol-30-06-15324.nxml-Table_I-Target

Genes (5): CPT1A FABP1 PRKDC SCD SREBF2
Column: ol-30-06-15324.nxml-Table_II-Target

Paper: PMC12531616
